Gene lists read by software from the paper's tables and supplementary files (Rummagene). Names were converted to human gene symbols, whatever the organism studied; row order is not kept.

Genes (9): BIRC3, TNFAIP3, ALOX12, TNFRSF14, USP13, GAPDH, NQO1, CD80, CD44
Column: 41419_2025_Article_8207.nxml-Table_2-Gene

Paper: PMC12663190
